Source: Rummagene, which extracts columns of genes from supplementary tables. Genes are given as human symbols even where the study used another organism, and not in the table's order.

Genes (22): PRKCB, NPPB, MYL3, SLC8A1, PDHX, ACTC1, CTF1, CPT1B, PDK4, CSRP3, HK2, MYH6, TNNT2, ADRB2, GLUL, GNAQ, RYR2, DMD, GNAI2, SLC9A1, NOS2, GRK2
Column: pone.0221519.s008.docx-0-Tile_1
Caption: gene microarray and RT-qPCR CcpT values were related to LVEF change tertiles (Fig 2, **S6 Table**)  Gene expression changes from baseline within LVEF change tertiles.P <0.05 by Wilcoxon signed rank for change from baseline.(DOCX)  Click here for additional data file

Genes (11): GNAI2, HK2, NPPA, SLC9A1, ADRB1, IL6, NPPB, SLC8A1, PDHX, CTF1, ACTC1
Column: pone.0221519.s008.docx-0-Tile_2

Genes (12): IL6, SLC8A1, TNNI3, GNAI2, AGTR1, ADRB2, ADRB1, PLN, EDN1, ACTA1, DMD, NPPB
Column: pone.0221519.s008.docx-0-Tile_2_1

Genes (17): CANX, PDHX, NPPB, GNAI2, ACTC1, MYL2, SLC9A1, HK2, SLC8A1, TNNI3, NPPA, CSRP3, CTF1, NOS2, TNNC1, CASQ2, ACTA1
Column: pone.0221519.s008.docx-0-Tile_3

Genes (13): AGTR1, SLC9A1, HK2, TNNI3, DMD, ADRB1, THRA, CASQ2, ACTA1, CSRP3, HNRNPD, NPPA, NPPB
Column: pone.0221519.s008.docx-0-Tile_3_1

Genes (10): TNNI3, PLN, SLC9A1, NPPB, NPPA, HK2, ACTA1, CASQ2, CSRP3, ADRB1
Column: pone.0221519.s008.docx-0-Tile_3_2

Genes (54): CATSPERT, BCL2A1, RBM4B, ZDHHC6, GTF2IRD2, FEZ1, HMGCLL1, PRIMPOL, TMEM267, KLHL26, EZH1, NHEJ1, DHFR2, TCEAL1, SLC38A4, GSTM4, ZNF404, SPATA9, MTERF4, CPSF4, BMP2, SEC16B, CCDC190, DMGDH, PKD1L1, CXorf65, ZNF142, DDHD2, DEPP1, SLC41A1, ZNF135, HSD17B4, CCDC142, IGSF10, SLC26A9, TRIM45, CYP39A1, TUBD1, FAM168A, GALNT15, PHACTR3, KDM6A, CSAD, MTHFD2, CD300A, TLR3, PPP6C, DDX10, GAS2, SYCP3, ARHGAP21, EGF, NUDT4, PRELID2
Column: pone.0221519.s007.docx-0-R
Caption: upregulated genes in the A-S cohort (represented in the denominator of total changes in **S5 Table**)  Cross-cohort concordant global gene expression changes, mRNA measurements by microarray in the A-S and S-R cohorts, Responder and R/NR datasets.(P <0.05 in each cohort).(DOCX)  Click here for additional data file

Genes (34): ARPC4, KLF16, SMAD2, IPO9, MSR1, IRAK4, LUZP1, LMTK2, PRKCA, DAB2IP, MEX3D, TMEM165, TSPAN17, CNOT9, TRPM1, CTXN3, EGLN3, NR4A1, AKAP5, FUCA2, S1PR2, DIAPH1, SAMD14, MCM2, TFDP2, VTI1B, CENPH, TGFB2, SELENOI, COX6A1, LOXHD1, SIPA1L3, C19orf33, GAS7
Column: pone.0221519.s007.docx-0-R_1

Genes (58): APPL1, BBS10, RAB5IF, CEL, RBFOX1, FAM241A, RHEX, CD5L, SMCO1, ART3, ECRG4, TMEM121B, AQP7, MCMDC2, FAM217B, ARL14EP, ANKRD13C, C16orf54, MOSMO, ATP5MC3, ATP5ME, SPX, BMI1, BCAR3, ADAM11, ANO5, ASB10, CFAP418, ATP5F1C, SLX4, CACNB2, ARL5A, C15orf61, C18orf54, CA14, FAM216B, CAPZA2, CDKN1B, CACYBP, ATAD1, BCL6, ALDH2, ANKRD29, BTBD1, ACADM, SDHAF3, BRMS1L, C11orf87, CHDH, BCL2L11, AMN1, ACSL1, ATP5PF, DPH6, CCPG1, ABHD3, PRIMPOL, BMPER
Column: pone.0221519.s007.docx-0-R_NR

Genes (56): FAM124A, ENOSF1, CMC1, EXPH5, COX7C, ESRRG, EID2B, COQ3, COX11, CHPT1, COL28A1, ENPP4, COPB1, CLDN12, ABRAXAS1, DEK, FPGT, CTR9, COLEC12, CLPX, CORIN, COMMD3, FAM8A1, FGFBP2, COX16, MIA2, CLGN, CKM, COX5A, FNDC5, CHORDC1, MICU2, COX7B, CS, EBAG9, DPY19L2, MICU3, CLDND1, CREBBP, TOGARAM2, EPS15, VCF2, FDX1, FKBP9, FAM162A, FKTN, FBXL4, COG5, MINDY2, CPNE4, FMR1, EIF1AX, DSP, RTL8A, DPYSL2, CPA3
Column: pone.0221519.s007.docx-0-R_NR_1

Genes (46): GALNT16, H2AC25, LCORL, LDB3, KLRK1, IL6R, PPIP5K2, GHR, GNG5, HELQ, KAT2B, HEATR5A, IER3IP1, GAS2, GPBP1, HMGB1, KL, HINT1, HSPB3, HADHB, GLRX5, TRAPPC8, GSDMC, HDGF, FUNDC2, KRIT1, C2CD5, GPR22, KANSL1, GPN3, GPR146, HEY2, ITK, GIMAP8, KLHL15, GPRC5B, KCNJ2, FTO, HIF1A, HPGDS, ITGB6, KIAA1143, MATCAP2, LIN7C, LACTB2, HIBCH
Column: pone.0221519.s007.docx-0-R_NR_2

Genes (54): COXFA4, NDUFB8, NUDT19, MTERF3, PCF11, MLPH, NDUFB5, LYRM1, NCOA4, NDUFB4, PEBP4, CDK17, NDUFB9, MYLK4, MYL3, MRPL48, MRPL43, LYPLA1, NR3C2, MRPS24, NDUFAB1, NKAP, NDUFB3, LSM5, PATZ1, NDUFB6, ETFRF1, NDUFB1, MCM9, MAF, MBLAC2, OTUD6B, MTSS1, MRO, MAMDC2, PIGM, NKIRAS1, NRXN1, MCF2, KAT6B, NR2C2, NDUFS4, LYPLAL1, MRPL51, NHLRC2, PFAS, P2RY14, NUP43, PEG3, MOB1B, NNT, MED4, PFKFB3, MTF2
Column: pone.0221519.s007.docx-0-R_NR_3

Genes (58): PSMA8, PRRG1, PPP6C, RPL31, PTDSS1, PRKRA, SCML2, SDR39U1, RHOT1, PMP22, SGMS1, PIGY, SDCBP, PPP1R15B, PTGES3, PTGR2, RPL27, SCN1A, RPS13, POLR2I, GSAP, RYR2, PMPCB, RNLS, RPL15, PLN, ARHGAP32, RET, SCGB1D2, RAB33B, RBMX, PTGER4, SELENOP, PRELID2, RSBN1L, PKIA, PLCL1, RBM12B, RPL9, RPL37A, RHBDD1, RPL21, PRNP, RRM2B, RWDD4, RFXAP, RAB12, PLAG1, RAP2C, PLA2G4F, PPP1R1A, SCN7A, RIOK2, ARK2C, SH3KBP1, TRMT10A, RB1CC1, PNMA6A
Column: pone.0221519.s007.docx-0-R_NR_4

Genes (59): THUMPD1, TUSC1, SMURF2, SP3, TSHZ1, UBE2K, SIRT1, TARDBP, SLC35F1, UBE2B, SYT3, WNT5A, SLC27A6, TUBA3D, THAP1, VDAC2, POC1B, STXBP1, UBA5, VWA3A, SRP9, TAF5, TJP2, TRDN, VBP1, THNSL1, UQCRB, TXNL1, STT3B, STEAP2, UBR3, SNRNP27, SPHKAP, TTC31, SP140, SIRT4, UCKL1, UHRF2, UBE2D1, WDSUB1, WWOX, TTC7B, SLC16A7, UQCRFS1, SUCLA2, XYLT1, WWP1, SHISA3, TKTL1, SHPRH, TCEAL1, TSPYL5, STAG1, TRMT61B, UBE2E3, TPRKB, TMEM182, SNX3, SLC38A2
Column: pone.0221519.s007.docx-0-R_NR_5

Genes (28): ZNF260, ZNF493, ZNF17, ZNF383, YEATS4, CHAMP1, ZC3H6, ZNF2, ZNF319, ZNF382, ZNF236, ZBTB26, ZNF706, ZBED5, ZNF578, ZNF441, ZNF302, ZNF140, ZNF138, ZBTB44, YWHAG, ZNF92, ZNF585A, ZNF623, ZNF253, ZNF33B, ZNF112, ZBTB11
Column: pone.0221519.s007.docx-0-R_NR_6

Genes (53): AUNIP, AKAP5, PXYLP1, ASPM, CBLN4, APLP1, APOA1, DNAAF3, CARHSP1, BUB1, BIRC5, RIIAD1, BFSP1, RMI2, C8orf58, ACE2, BGN, CCDC125, ATP6V1E2, C11orf52, C1orf21, CASQ1, ALPK3, C16orf89, APEX2, CFAP53, BMP6, ARMH4, TMEM234, ALDH3A2, ARHGEF39, ACTN1, ATRNL1, CFAP184, LSMEM1, CALU, ARMC9, JHY, ACTR8, CAMK2N2, KNL1, ANLN, ARPC5L, ACER1, APOL4, PPP1R36, SLC52A3, MSANTD3, C5orf46, SLX4IP, CCDC7, AATF, ACAD11
Column: pone.0221519.s007.docx-0-R_NR_7

Genes (56): DDR1, CDK8, DIAPH3, DFFA, DOK4, E2F1, DAP, CWH43, CSMD3, CYLC1, CCNT1, ELF5, CENPA, CHMP4B, CYP2C18, CCT6A, CYP19A1, CEP55, DCBLD2, ENOX2, CDC14B, CPNE2, CENPI, TKFC, CSPG4, CDH2, COL18A1, DTL, COL1A1, COL22A1, CDC25A, CKAP4, CDK3, COQ10B, ENC1, CKAP5, CCNP, CHEK1, CYP51A1, DIRAS2, DDX4, CHD3, CHAF1A, CUX1, CKAP2L, CRIP3, DNER, CETP, DDA1, COLEC10, CCN2, CLTCL1, DECR2, DDAH2, DLGAP1, DEPDC1
Column: pone.0221519.s007.docx-0-R_NR_8

Genes (52): FAH, IRAK4, IPO9, ESCO2, ATOSB, ESPL1, FN1, KATNIP, GABRD, HEXB, FARP1, KCNJ4, KCTD11, HPD, NCS1, KCNC4, GINS2, HSPA4, KCTD10, GTSE1, FCRLB, RUBCN, INPP5F, GPX2, IFI27L2, DRC10, GNG13, GARNL3, EXTL3, KIF14, FDXR, HMGB3, HMGA2, HAPLN3, GPR37, KIF9, GPR32, GNL3L, NUTM2F, FERMT2, HERC5, IQGAP3, FUCA2, JAZF1, KIF4A, GPR85, KCNQ4, KDELR3, HOMER3, FZR1, FBXO15, HTRA1
Column: pone.0221519.s007.docx-0-R_NR_9

Genes (56): NPPB, ORAI2, ODC1, NDE1, PLEKHG2, PLEKHA8, NPC1L1, NTS, RAB15, RASL11B, RAB31, PRSS35, PPP1R7, PTPN4, PDE9A, PREP, PTTG1, NEK2, ORMDL3, MXRA5, MUSTN1, MOB3C, SLC51A, OGDHL, MSTO1, PFKL, MRTO4, PLEKHH2, RANBP1, QPCT, NPR3, PDCL2, PLCE1, OCLN, PCBP3, PRELID1, POLR1E, PMEPA1, PRMT9, PPFIA3, POLQ, PDE8B, NSUN4, MTMR3, PRC1, PXDN, PHTF1, PENK, RAD54L, NFX1, PHF21B, NF2, NUDT5, PDK3, PDLIM7, PLCD4
Column: pone.0221519.s007.docx-0-R_NR_11

Genes (59): RUNDC3A, RCAN1, SOCS2, SLC9A1, TGOLN2, SH3GL2, PPP6R3, SH2D4A, TMED3, ST8SIA5, SERGEF, ST7L, SGSH, SRPX2, SMAD6, SMOC2, SH3GLB1, SUSD5, SLC35F4, RSPH3, STK17A, SRPK2, SCN3B, SSH2, SETD3, PEAK1, RGS4, TACC3, SIRPA, TAS1R2, NELFE, RGS11, RC3H2, SERPINE2, TK1, SLC43A3, RRAS, SGTA, TMEM127, THBS4, SOHLH2, SPINT2, STC1, RWDD2A, SLC4A8, THY1, SNRPN, SPC25, SPTAN1, SGK1, SNCA, SNCAIP, TMEM185A, SHB, DPCD, STAG3, PCSK2, SYTL4, S100A2
Column: pone.0221519.s007.docx-0-R_NR_12

Genes (31): ZNF404, CFAP251, ZMYND12, MSS51, NSD2, TMEM51, UNC13C, YIF1A, ZNF625, TPX2, SYNDIG1, UCN, TSPAN5, GALNT17, UBE2T, VTI1B, VTN, TPM3, ZNF142, TNNT1, ZNF483, XPO4, DAW1, GFUS, WFDC3, UGGT1, TNNI3, TNMD, TOP2A, UCK2, UBR1
Column: pone.0221519.s007.docx-0-R_NR_13

Paper: PMC6716635
